Source: Rummagene, which extracts columns of genes from supplementary tables. Genes are given as human symbols even where the study used another organism, and not in the table's order.

Genes (1157): IL1RN PITHD1 TMED2 DPYSL2 RPS23 TRIM59 UTP20 APEX1 H2AC12 RGS19 FHL2 CLEC2D GTPBP4 PCDHGC5 LCP1 TRIM10 CCR6 MAGED2 HBZ ERGIC2 YWHAQ ADAMTS7 BASP1 NUCB2 TUBA4A STXBP2 RETREG2 SH3BGRL3 MGMT UBE2S RAPGEF2 CCNL1 GMPS BST2 CLIC1 STXBP3 SMCO4 KCNE4 HBP1 TNFRSF1B NDUFA11 TNNI3 TEX2 CDK19 ODC1 BTF3 CTSH PSME4 STRADB RPS15 RPS27A BTN3A1 PRC1 SNCA E2F4 DNAJA1 ZFP36 SQSTM1 CTSE TMPO ACTG1 NFE2 NUDT4 CTSL MT-ND3 MT-ATP6 GZMK TNFSF10 IFRD2 DEK MAP3K8 HIC1 ITM2A ANK1 PDCD10 C9orf78 ILF3 TPM4 ZBTB38 TOP2A SPCS2 UFD1 F12 TXNDC16 IMPDH2 ATP1A1 SLC25A5 RMND5A UQCRC1 LRRC59 ERFE LPIN2 POLD1 SYNE2 IL1B LMNB2 NUCLEOLIN BATF3 SNRPE TCF4 PABPC1 EPSTI1 TRA2B BTF3L4 SELL TUBA1B NDFIP1 PSMB3 RPS10 PKN1 GZMB AREG ARF5 NCF1 WRN EIF5 CR2 ERH ATP5MC3 CENPE CYB5R1 ALDH2 MRPL17 EPOR SPCS3 ARF4 POMP HSPE1-MOB4 FSTL1 IFIT1 TPPP3 KIDINS220 BPTF SHMT2 ARL4A NUSAP1 RPL27A CCND1 CA1 CORO1A SNU13 MT-ND2 RPL19 LAP3 OAZ1 TGFBR3 GCH1 TESPA1 CASS4 SLC45A3 SON OTUD5 TXNL4A KIF11 EIF2AK1 C9orf40 PLK1 KNL1 PSMD8 SRI MICOS13 CUTA NFKBIB LGALS3BP SLC2A11 H2AX SLC39A8 RACK1 CDK2AP1 NARS1 SEC14L1 HDAC11 ATP1B3 ABCB6 ERMAP WFDC2 EFCC1 H2AZ1 TLE3 LTA NOP58 DEDD2 MRPS27 ISCA1 MT-CYB RCAN3 HBA2 EDNRB NRP1 ART4 APBB1IP SNX1 UROD APOBEC3H H1-3 HYPK RAB10 ARPP21 RBM38 SH3BP5 ANP32E MYL4 GPCPD1 KIF2C SLC25A38 GADD45GIP1 PRDX3 SFT2D1 APOBEC3G RPL14 USP47 TIMP1 ZWINT PSME1 ARHGEF37 PTPMT1 CHORDC1 AMFR GPX4 TACC3 GALNT1 SRRT USP32 KMT2A RHAG CD83 TERF2IP POLR1H HYI SIGIRR MCM6 SUSD6 KLF6 ADGRL2 HIPK1 RPLP2 NCSTN CNST IRF3 DNAJB4 EEF1D GLRX METTL1 TCEAL9 TFDP2 TIMM44 S100A8 VAMP5 UBE2K H2AJ RANBP1 CCDC167 TAGLN2 TXNIP TSPAN14 SPTBN1 UBE2L6 MAP4K4 ORAI1 GZMH NUDC HEBP2 ID1 CITED2 RPL11 TST EXOSC5 APOL2 MT-ND4 SLC25A39 RDH5 KIF20B RDX PDCD4 TMEM59 GIMAP6 TNFRSF14 FBXO34 CD52 IL7R CHMP2A KIF15 EMP2 RGS1 ANXA6 CDC27 CCT4 MYDGF PRDX2 DNPH1 ASCC2 ATP5MC1 CENPM CTU2 TUBA1C ADAM8 TJP1 RGS16 SNRPA1 FIS1 COX7A1 SP100 SERTAD3 CLK4 MTIF2 ACSL4 CLK3 APLP2 USP15 TRIM58 GNGT2 NIFK GNG5 CD14 PCMTD1 KLF1 KIF22 PICALM KMT5A HARS1 NUCKS1 GALE ADGRF5 H1-4 ISG20 CARS1 SMC2 ETS1 PPP1R15A DST NFKBIZ HMGN4 IGF2 NCAPD2 MEIS2 NOSIP GLIPR1 CENPW CXCL2 CYTIP LMNA CCNA2 IPO4 CD63 RHOC FZR1 RPL10A MVP CDKN3 RPS11 PDIA3 GATA1 PET100 GCLC MEF2A NSD2 BLVRA GCLM WARS1 GNPDA1 CARHSP1 AKR1B1 GMPR POLR3K CRELD2 COX5A DENND2A ATP5ME SLC38A5 ITSN2 SAT1 PTRH1 TMEM258 LMAN1 RPL30 ITGB2 RSRC2 LIF WDR45 ECE1 ATOSB PRMT1 ARPC2 ITSN1 GRAP2 ARID5B UBAC1 RNF123 RNF213 CPAP CST6 MMP7 MCM4 ING2 GBP2 VDAC2 RRP9 ZNF267 YPEL4 TOMM40 SFTPD ACAP1 MARCKSL1 CDKN1B SLC26A3 PKHD1L1 GZMM NT5C3A ATG2A GMFG NXT1 CALHM6 RPL17-C18orf32 CLEC2B SND1 ARID1A NFIX ATP7A LFNG CALR CD24 HSPD1 PLAAT4 VEZT MT-CO1 DAZAP1 FBXO7 PNPLA8 NDUFS1 SPTAN1 PAQR9 SLC1A5 EIF3A SLC18B1 JMJD1C PSMD1 BCAM RIPOR2 UACA GPR174 UBR2 SOD2 OSTM1 AQP1 PSMD2 S100A6 TARS1 ACIN1 APOBEC3A STK24 KMT2C TGIF2 MID1IP1 CTNND1 FKBP4 LBH UBAC2 DCTPP1 SF3B1 GPBP1 USP14 GFI1B ATP6V0A1 CTLA4 POLR1D SCML4 TOP1 RAN GPR65 NOP53 PSMD7 CCND2 JAK2 PLGRKT EVA1B AP1B1 COX8A CHI3L2 SRSF8 TNIK TLN1 SS18L2 KCTD20 RPS6KA1 GTSE1 CCDC88C BCL2 ITGA5 SLC16A3 MCOLN2 NARF IDH2 PNISR ARRB2 NOAZFP RNH1 EDF1 MAN2A1 TUT7 PTPN22 KDELR2 LMTK2 CYC1 DDIT4 CCR3 FOXO3 TUBB2B HPGD FTH1 ACHE GLIPR2 CALCOCO2 SSR4 NUP153 NDUFB9 CD47 RPL23 CCDC57 CENPF CISH CMAS FAU SMC3 TRIM47 RB1CC1 DYNLT1 POLR2E RAD21 SH2D2A SLC3A2 ITM2C NTRK1 RAD23B PAICS RNF7 JAK1 AGER PSMB6 RPSA NFKBIA PSMA4 SOX6 LBR MBNL1 EVI2B BRD8 G0S2 ACVRL1 FBL MYO1E GTF3A JUP ANXA1 CD48 RUVBL1 PTP4A1 CST7 IFT57 PTTG1 RPL18A FHDC1 ZNRD2 VIM TALDO1 CDC20 OSM GZMA NDFIP2 MKNK2 DCAF11 EMP3 KCNN4 APRT GADD45B YWHAH CAVIN2 DENND4A NUDT1 EPAS1 TXNRD1 UBALD2 PTGER4 NOC4L HERPUD1 PKN2 H3C15 CUL9 RAD51D BCAS2 HERC1 CCL20 SH2D1A PECAM1 DEPP1 PDIA6 NR4A2 HERC2 SPTA1 HNRNPAB VARS1 RASGRP1 AP4B1 SPAG5 ARHGDIA STOML2 TSC22D4 GALNT4 AFDN VEGFA CYB5A GPR68 MYL6 MRPL23 TSPAN32 B3GNT2 SLC25A37 PNRC1 TIE1 HBB HNRNPR DDX5 ARHGEF15 TMCC2 PHLPP2 NDUFS3 SULT4A1 CD46 NREP APEH CDK1 P4HTM WDR76 KEL SDE2 ATP5MC2 JPT1 CCND3 LUC7L3 SEC24B EIF4A2 ANAPC11 BEX3 CASP1 IFIT2 ITPKC TACC1 EHBP1L1 FEM1C DPEP2 HEMGN AURKA GAPVD1 FERMT3 MT-ND4L FRYL MPST SLC22A4 PCNA PDE4B CCNDBP1 BOLA3 MALSU1 PAPSS2 LEPROTL1 ZYX TNRC6B HSP90AB1 BIRC2 HSP90B1 CACYBP PSMB2 SPSB3 MED13L TMBIM1 ITGA4 BLOC1S2 STAG2 FOSL2 NDUFB6 H2AC18 BLVRB CREM HES1 ACTR3 CAVIN1 CYP4F22 HNRNPDL UPP1 SLC16A1 UVRAG ANXA4 PTMS TKT IRF9 APP ARHGAP18 SRSF7 SYNCRIP NBN RRM2 YPEL3 PGD CISD3 H2AC19 IFI6 CLCN3 ZC3H15 CDV3 GIMAP4 GTPBP1 SEC11C MCTS1 RSRP1 PSMB9 LMNB1 TSPAN12 COX4I1 NOP16 MANF CTDP1 ZCCHC2 MICOS10 EIF3C NCAPG PFN1 UBE2D3 APOBEC3F AHSA1 RAMP2 RPL22L1 RAPGEF5 SERPINB1 SERTAD2 SLC43A3 RGS14 SERBP1 CDK6 EIF4A1 ZNF217 XRCC5 PIGQ PHF11 PTPRM RGS2 TASP1 CDKN2C CD2 RPS20 SAT2 PSMB1 MT-CO2 MCM7 ATP6V0B ANXA7 CCAR1 COPE HELLS PRDX6 SLC40A1 TMOD1 NOSTRIN SLC9A9 TCF7 TOX2 COMT DNAJB1 TIPARP DSN1 HK1 ASPM VASP EP300 TAF1 SPTB RASGEF1B NFIB ITPRIPL1 MARK3 TRMT10C SAMD3 CLIC2 CXCR6 AHNAK GMDS GLA TRIM28 S100A9 SEC62 HOPX AP2S1 DNAJC9 RASSF3 ATAD5 KIAA0040 CDH5 ARHGAP29 GAPDHS CRCP MPP1 RPS19BP1 CR1L HVCN1 PHPT1 CCNB1 ACTB TYROBP SNRPB NHERF2 LCN2 UBA2 TESC HDAC7 GDE1 SOCS1 TPM3 TCERG1 ZSCAN12 SLC2A1 TPM1 CDKN2D VPS13B AP1S2 PDGFB KIF14 NIPBL MAPKAPK3 RPS9 CD3D RPL24 CCL2 NUP98 ITM2B TUBB MAFG FBXO9 COL4A1 PSMA7 PDIA4 PPIB CBX4 MAP2K3 FBXO30 LSM2 IRF8 CREG1 NDUFAF3 COL4A2 MGST3 GTF2B PTP4A2 HM13 UIMC1 TUBB4B AMBRA1 HSPA8 SLC25A3 ENO1 CKAP5 DUS1L DECR1 SEC61B FTL MACO1 CDK4 CFL1 IFI27 PSMB8 SEC13 CTSC LGALS3 PSMD14 ZNF746 UCP2 GNL3 DLGAP5 MX2 RPA3 ALAS2 ANKRD9 ANXA5 HSPA5 PRXL2A TCP11L2 HSBP1L1 PPOX SLC22A16 NCAPG2 RAB3IL1 FOXJ2 ATP5IF1 EHD2 BATF H4C11 TTF1 GLS WIPI1 ITPR2 BOP1 BHLHE40 CCNG1 MMD CLK1 COX7A2 EGFL7 DOK2 EZR ZFAND3 GNG11 XPO7 RFESD MKI67 DNAI2 YTHDF2 SIAH2 SAMSN1 RBM17 PSME2 FAXDC2 IFI27L2 TFRC TRAT1 ERO1B CHD2 MCM2 IRF7 ID3 MAP4 BUD23 NPM3 ARRDC2 C3 DAP3 AOAH MCM5 YJEFN3 FUS EPB42 MCM3 HMGA1 ALAD AHI1 FRMD4B IFNG ZMYND8 HNRNPA2B1 CD37 SHC1 CCNF NR4A3 RWDD1 S100A10 WDR46 SLC6A9 RRBP1 OGA HSPA9 GANAB CAPG RPS5 GCOM1 RPL18 RPS19 KDR TPX2 RBM8A MFSD2B WNK1 FECH ZNF652 NDUFB2 CIT TPT1 SBNO2 SMC4 OSBPL9 RPS2 SLC43A1 BTRC CA6 KIF23 LDHA ESAM BMP2K HMBS ANP32A INTS6 ABCF1 KLF3 USP9X HAVCR2 SRXN1 RPL8 SRRM1 ALYREF FGFR1OP2 PLIN2 STK11 EIF3B FRMD4A LITAF AAMP CD69 SERP1 GIGYF2 NFKB2 PRNP TSC22D3 RPL7A CA2 HSPA4 PDE4D SMDT1 GIMAP7 PSMC5 RFC4 TNFRSF18 IL40 SLC4A1 XK DCLRE1B ZFP36L2 MAPKAPK2 IVNS1ABP CTNNA1 GNLY FCN3 RPS17 ITGB7 HCST PTP4A3 ELOC KLRB1 AMD1 FCGRT DCTN3 TIMP3 ATL2 CEMIP2 PDCD5 EZH2 CAT LIFR RRM1 ANKRD6 CD44 CCNB2 HIF1A TSPO2 RNASE1 RNF152 MGAT1 PPP1R18 SP110 GSE1 BCL2A1 TRIM2 MED12L SAP18 RAD23A IFI16 COTL1 CHD9 PFKL BSG ZNF703 PKLR APOL6 CRIP2 KIAA0232 STIP1 LST1 FGL2 SQLE CLEC3B H2BC5 MLEC HECTD4 METRNL CIB1 FASLG ALOX15 GADD45A FBLN2 MT-ND5 UBE2O DDX21 AHSP UTRN CALCRL TENT5C PLTP CAV2 ADCY7 EBNA1BP2 CCT2 TMEM131L HSD17B10 DDX39A MMRN1 CLTC CANX ATP5PO FSCN1 CPEB4 ACKR1 SPARC PPP2R5B POLR1C NT5M STAT3 MAP3K1 SSRP1 SH3KBP1 STAT1 RBX1 PABPC4 SURF4 CCT5 BICDL1 NDUFB4 IL4R SDF2L1 ZFAND6 FXYD5 S100A4 KLHL2 CAV1 ACP5 RPS27 NUF2 TSPAN33 BTG2 NDUFS7 TRPV2 ID2 AGTRAP PIP5K1B NKG7 UBE2L3 NPRL3 NANS HNRNPF P4HB RUNX3 NEDD4L SERINC3 VCL NOC3L SMAP2 JOSD2 UROS NDUFS6 NOLC1 STARD4 PSMC4 IRF1 SERPINH1
Column: 41385_2022_495_MOESM1_ESM.xlsx-S6_Hem_cell_Gene_List-Unnamed_6
Caption: in these populations in IA LPS fetuses (Supplementary Fig. S4B, D and Supplementary Table **S6**)  Supplementary Tables

Genes (504): PRCP TPT1 PSMA7 PTAFR PTPN1 PSMA6 LMAN2 ARPC4 IL7R HDLBP HYCC2 DDX17 SORL1 LILRA2 GRINA STXBP2 MTCH1 RPS27 ATP6V0B SFT2D1 MT-ATP6 P2RY2 UBALD2 TCIRG1 SUSD6 GNB2 PFN1 COPE CCDC124 ATP6AP2 TXNIP ACSL5 RHOH CD48 PLOD1 CXCR4 RPL10A PDE4B RHBDF2 SLC26A3 LCN2 CTSH CDC42 RACK1 ADGRE1 H2AZ1 LIMK2 MT-ND3 CANX CMKLR1 IL1A VPS26A PDIA6 CD163 GPR84 PPP1R15A RPL35 TIMP1 RNF13 ATP6V1B2 RPS11 SDF2L1 CLIC1 TGFBI PYGL TREM1 GIMAP4 CISD3 DNAJC25 IL4R SOCS3 ARAP1 TTYH3 CITED2 ATP1B3 MT-CO2 CREG1 PRDM1 XPNPEP1 TNFRSF14 PSMC4 PRR13 MCEMP1 PLCB2 PFKL RIPOR2 HBEGF CD9 ACTB SASH1 TAGLN2 CYP27A1 KLF6 SERPINB1 TNFAIP3 RPL17-C18orf32 GK G0S2 GNB1 TFRC CHORDC1 SLC2A5 DHRS7 QPCT PDIA3 CNIH4 TNFRSF1B GBP2 ALPK1 FLOT2 MAPKAPK3 BPNT2 UBE2D1 CD74 HCK S100A8 PLAUR C3 AOAH POMP MAP2K3 HSBP1 SMPDL3A PSMA5 TMEM165 CFL1 PDIA4 MICOS13 DNAJB11 SURF4 DUSP6 TUBA1B ATOX1 ITGAM AIF1 CCL20 SLC15A3 SLC2A11 TMEM120A NUCB1 GNPDA1 MT-ND4 RPS19 SOCS1 LRPAP1 PSME2 RPL26 NFKBIZ LTA4H TGIF2 APOL2 CXCL3 ARHGAP4 ACSL3 HNRNPDL ERBB3 CD53 ANXA2 PSMC3 UQCRC1 RPS5 ATG3 RPL5 PGAP6 FASTKD4 CCL2 MT-ND4L FCGR1A SOD2 HLA-DPA1 ARL8B AP1S2 SH3BP5 PSMD1 TMED9 MNDA LIMS1 RDH5 CXCL2 MMP9 VNN2 CPVL CHI3L2 RPL8 CTSS RNASE3 LTB4R PSMB3 RAB10 RPS10 LGALS3BP PILRA SLCO4A1 EIF3H RTN3 CSF2RB ATP13A3 RNH1 CACYBP LRRC59 SERPINA1 BAIAP2 RENBP IRF1 ARG2 TSPO OAZ1 P4HB MAPKAPK2 MTCH2 RPS24 ENO1 HSP90B1 IL21R RAP1B BSG C3AR1 EZR FCAR LYN FCER1A ZCCHC17 IL1B WARS1 HSPA9 HSPA5 PSME1 HMOX1 HNRNPA2B1 RPL23 TUT7 RPS23 MLEC CFLAR MAP3K8 PHLDA2 OSM ZYX TMED2 RNF144B ALAD ABI3 DDOST COX7A2 CDC26 TBXAS1 RIN2 PLIN2 RIPK2 ITM2B C19orf38 MRPL52 S100A9 CD37 NINJ1 MYL6 SLC1A5 DES HK1 EPSTI1 LAMP1 MRPL28 APOL6 PGAM1 HCLS1 RPS20 STAT3 KMO HPGD ARHGDIA IFIT2 SCARB2 RPL11 LDLR TLR2 BATF PSTPIP2 COX8A SPI1 JOSD2 LST1 ANXA6 GDI1 VAV1 AQP3 DST FAM241A CD14 RPL28 RPL7A CAPG CD63 DAZAP1 ERO1A LAP3 GSDMD TESC RPS27A SLC39A8 ANXA3 APLP2 PLAAT4 CTSL GLIPR2 CD274 AZIN1 IFI30 ACSL1 IRF7 IDO1 CCND3 NAMPT MMP7 ETS2 PGD GNAS BCL2A1 RTN4 CST3 IRAK2 PRDX5 PLGRKT NFKB1 BTF3 PSMD14 DIABLO CDC123 C5AR1 CCR1 HIF1A ZBTB43 MPP1 LITAF MT-CO3 GLA RPL27A VCP GPR137B MX2 KDELR2 ITGB2 ELOB NUDT5 WDR1 CD44 ANKRD22 PSMD7 SEC11C NBN DNM2 AP1B1 PMVK TSPAN14 RPS9 ATP5MC3 MT-CYB RPL30 SPCS2 RPL18 GNS IL6 CASP1 CCND1 FLT3 FTL RPL9 PSMA4 SEMA4D MANF CD300C PSMB9 TBC1D24 NFKBIA METTL21A SPCS3 ANXA7 GIMAP6 TULP2 LAPTM5 TCF7L2 TPM3 ZNF703 KCTD14 ATP1A1 CYBB PRDX6 LCP1 ADM CCDC125 ACTG1 FAM89A KYNU VAMP8 PSMB8 MVP PICALM SBNO2 ACTR3 COTL1 NLRP3 HK3 S100P EIF4A1 RPS13 DBI ARID5B APOBEC3A HM13 SGK1 RPLP2 IL1RN SLC35B1 PIK3AP1 NCAM1 GNG5 PLEK VCAN DYSF PTGER2 MARCO PSMD3 FCER1G GRB2 TYMP RPL14 PSMD2 RPL19 FAU RPL24 CYTIP OPTN IER3 PYCARD VNN1 UPP1 F13A1 RTCB CNDP2 BST2 CISH TPM4 NHERF2 YPEL3 STEAP4 SAMSN1 GCA DNAJA1 CTSB CALR SLC16A3 PPIB CKAP4 SAT1 FCGRT MT-ATP8 LRP1 TNIP2 UBE2L3 DHX29 N4BP1 FGR HLA-DMA STAT1 PDXK CRELD2 MARCKS HLA-DQB1 EIF3F SNRPA1 RPL18A GSTP1 EVA1B FERMT3 MX1 CAP1 CTSK RPN2 VASP PSMB2 CD300A RASGRP2 TP53BP2 MT-ND2 LDLRAD3 ECHS1 NCKAP5 LRRC25 RPL37A ZFP36L2 A4GALT CTSA WFDC2 MT-CO1 UBE2L6 CHIT1 SLC20A1 RPL4 LDHA HLA-DQA1 SH3GLB1 G6PD ARHGEF10L HMOX2 CLEC10A
Column: 41385_2022_495_MOESM1_ESM.xlsx-S7_Alveolar_mac_Gene_List-Unnamed_6
Caption: in these populations in IA LPS fetuses (Supplementary Fig. S4B, D and Supplementary Table **S6**)  Supplementary Tables

Genes (279): PSMB8 PSMD2 SNRPB SGK1 GLS APOE IDO1 HSPA9 SURF4 PFN1 PLAAT4 AUP1 UCHL3 RPL27A RPL30 YWHAE RBM8A TMEM167A RNASET2 OSM TPM3 FOLR2 CCNL1 RPL14 ENO1 ATP1B3 IFIT2 PSMA7 SLC39A8 PPP4C PSMA4 GOLGA4 P4HB HNRNPDL SERPINA1 NADK PSMC3 GPR137B PSMD14 GADD45B TNFAIP8 TPT1 S100A8 PSME1 EMP3 FAS FTH1 SDF4 SLC16A3 ABHD16A PDCD5 CFLAR TNIP3 TYMP EIF4A1 HIF1A B2M PDE4B BCL2A1 PDIA6 SF1 WDR1 JPT1 ATP6V1B2 STAT1 FGR C3AR1 CCL8 MMP14 MT-ND3 TPM4 IFI30 ATP1A1 PTGS2 BASP1 EEA1 HM13 RAB10 NEU1 HSPH1 CFD CLTC ABI1 SUCNR1 HSP90B1 DEGS1 EBI3 ETHE1 DNAJB1 S100A9 MT-ATP6 PTP4A2 TCIRG1 ENPP2 LYN IL1B ISG20 FERMT3 SDF2L1 GBP2 RHBDF2 TNFAIP3 SRI HNRNPAB NUCLEOLIN TGIF2 HSPD1 ACTB APOL6 PIK3AP1 SEMA4A CRELD2 SLC2A11 CD274 RNF7 KYNU GNL3 AP2S1 MT-ND4 IER3 PRDX6 LIMS1 PPP1R15A LACTB IL1A CSNK1A1 MDH2 ERP44 DNAJC25 RAD23A PSMA1 TIMP1 ACTR3 SMPDL3A CTSL ITGAL HSPA5 FKBP4 SLC15A3 HAVCR2 RGL1 CALR KPNB1 ZNF267 TRAF1 APOL2 RSL1D1 NRROS CXCL1 NR4A3 LDHA IL2RA TRA2B TLR2 IFIT3 VCAN CNDP2 STAT3 BATF C2CD4B PSME2 NFKBIA HPGD ARID5B SLC40A1 HYPK RIPK2 SELENOS CNIH4 SIAH2 PSMB9 CYRIB KCTD14 TARS1 IFI6 EIF2A CAPZA1 DNAJA1 OASL IL7R MT-ATP8 CXCL2 SAMSN1 GNS RIOK3 ETS2 SNRPD3 GPR84 CCT5 PSMB3 DNMT1 LAP3 PFDN2 UQCRC1 PTGER4 AK2 RAN ARAP1 PLEKHO1 ABCF1 DMXL2 AOAH MVP HBEGF ACSL1 YWHAG CAMK2D BTG1 IL6 TFRC LCN2 CCL20 C1orf162 PLAU ACTG1 LGMN BIN2 VASP IRF1 NANS LIMK2 CANX STEAP4 PSMD7 IL1RN PSMB1 NFKBIZ G0S2 PSMA5 PLEK DAZAP1 COTL1 COX7A2 ZFP36 SFPQ VCP CD40 ITM2B CTSH CD44 MRPL41 PRDM1 RTCB CALHM6 SERPINB1 CCDC47 SLC43A3 NBN CCL2 ACTN1 MMP9 FUCA1 EIF4E2 MT-ND4L TNFRSF14 WARS1 ITM2C TBCA RALGDS KLF6 SEC11C UBE2D3 MANF CD163 SFTPC PLIN2 POU2F2 RBM47 SLC11A2 ID2 CXCL3 SLC25A5 PLAUR MPP1 ALAS1 VAV1 NFKB1 SOD2 ARHGDIA
Column: 41385_2022_495_MOESM1_ESM.xlsx-S8_Interstitial_mac_Gene_List-Unnamed_6
Caption: in these populations in IA LPS fetuses (Supplementary Fig. S4B, D and Supplementary Table **S6**)  Supplementary Tables

Genes (275): VEGFA PHF21A EZR BEX3 FTH1 HSPH1 ALPK1 EPC1 OGFRL1 PTPRJ MS4A4A CDKN1B EMP2 PGLYRP1 YTHDF3 MAP2K1 ETS2 CCL20 GNA15 KATNBL1 CXCR2 LMO2 TLR1 TRIM24 CASS4 AZIN1 HSPA8 TLR5 MMP9 CXCR4 OSGIN2 CNKSR3 CENPE FTL CHST15 VDAC2 RALGDS TNFSF14 MT-CYB COL4A1 PIK3CD LGALS1 EMD RHBDF2 HBS1L NFE2 SERPINB8 HMOX2 SMC3 CD300A HK1 PHF10 SLAMF1 IFI16 TPM1 SPATA2L LIMS1 RGS18 EHD2 TCEAL9 GLTP PLK3 CSF1 TSG101 RIPK2 MAFG FCAR MORF4L1 PLAUR PI16 PKN2 CMTM1 ADRM1 ADAM8 ANKRD10 SAMD9 C2CD4B PTAFR MAP2K3 APOE SLC15A3 ALCAM CALCRL SLC16A3 LYAR CCPG1 ZNF106 UQCRC1 WDR45B NFKBIB RFLNB TREML2 CGAS METTL21A MT-ATP8 CXCL2 LDHA POMP ZC3H13 BASP1 SLC3A2 NT5C3A CORO2A COL6A2 PACSIN2 SQSTM1 TUT7 CYB5R1 RNF216 NUCLEOLIN DST PLIN2 CLEC4D EIF4EBP1 ZFP36L2 EIF4A1 MT-ND6 PFN1 CLEC5A KCTD10 EVI2B EMP3 TASL MT-CO1 RRAGC SORL1 COL4A2 NIBAN1 NCF2 TFPI2 IL1B ZNF217 GTPBP1 KLF6 SMAP2 HSPA9 NELFE ADAM15 PHIP TREM1 ZNF281 CYTIP PALLD CAV1 GNG11 TMEM120A MACF1 A2M JAK2 TRAF1 MT-ND4L SERPINH1 RNASET2 ZFYVE16 CAV2 NSD3 SH3BP5 KCNJ2 BCAS2 RGS2 ANTXR2 SLC39A8 IL1RN CD24 RO60 CSF3 FAM107B JARID2 ITGB1 TPM3 TNFSF10 SAMD9L JAML HPGD ACAP2 ACTB HMOX1 FCHO2 PTMS FRY IFIH1 ATP13A3 CFD CAVIN2 GZMB MMP8 POT1 ST20-MTHFS RASA2 NFKB1 PSMA7 PHLDA2 KCNJ15 FGL2 CNST IGSF6 SLC1A5 KMT2E DOCK5 STX4 PLCB2 SNX8 HIF1A GYG1 ITPR2 IL6 TSPAN33 DOT1L MYL12A ACSL5 VCL HDGF BCAM ID1 RHOU B4GALT5 TNIP2 NRBF2 PRMT9 RAB13 ACTR3 REV3L TIFA NDRG1 RIPOR2 NCOA1 TP53I3 SEC24A AKAP9 SURF4 PSMD13 PTGDR AIM2 NUCKS1 JMJD6 LAPTM4A AIF1 NHERF2 CXCL3 CEP19 TXNIP LYST GPR34 CAVIN1 BPTF GLRX IL1A CLU POLR1H CNPY3 FYB1 LRRK2 SPARC JTB TPM4 TBC1D14 ACTG1 DAGLB RNASE1 YPEL3 FPR1 HOPX ARL8B HBEGF SPTBN1 RPL4 TAGLN CD83 FNBP1L ACSL1 SRI MEPCE CSF3R MYL6 IER5L
Column: 41385_2022_495_MOESM1_ESM.xlsx-S13_neutrophils_Cluster_0-Supplemental_Table_12_Neutrophil_cluster_0_LPS_vs_LPS_il-1RA_aTNF
Caption: in these populations in IA LPS fetuses (Supplementary Fig. S4B, D and Supplementary Table **S6**)  Supplementary Tables

Genes (71): CTSB CAVIN2 MT-CO3 TXNIP HBB FYB1 RNF13 HBA2 LIMS1 OLFM4 TAGLN FTH1 MAP4K4 SFTPC CASS4 IFIT1 LYST LILRA2 STAT1 ATP13A3 PTMS EMP2 PTPRJ TNFSF10 AGK ATP6V0D2 JAML IGSF6 RGS2 CFD BASP1 CENPE COL4A2 HNRNPF MT-CO2 GLRX MT-ATP8 LMO2 CMTM1 TASL LRRK2 PSMA7 ASAH1 HPGD SQSTM1 MT-ND2 PDE4B MT-ND5 IFI35 MT-ND4 TLR2 TNFSF14 CAV2 MT-ND6 JARID2 MT-CYB LDHA PLAU CAV1 ID1 CGAS MACF1 SLC40A1 MT-ND4L TBC1D4 PTGDR SDCBP MT-CO1 IFIH1 PALLD ACSL5
Column: 41385_2022_495_MOESM1_ESM.xlsx-S14_neutrophils-Supplemental_Table_13_Neutrophil_cluster1_LPS_vs_LPS_il-1RA_aTNF
Caption: in these populations in IA LPS fetuses (Supplementary Fig. S4B, D and Supplementary Table **S6**)  Supplementary Tables

Paper: PMC9259482
